Paper: PMC6250690
Source: Rummagene, which extracts columns of genes from supplementary tables. Genes are given as human symbols even where the study used another organism, and not in the table's order.

Column: 41598_2018_Article_35273.nxml--Plots
Caption: response to the length of grazing exclusion, and the threshold was 6 years (Table **2**)  The biomass, coverage, density and biodiversity with different grazing exclusion durations on the Qinghai-Tibetan PlateauCGF3F6F9F11
Genes (5): ATP5PF, F3, CTSG, F11, F9
